Paper: PMC7905107
Source: Rummagene, which extracts columns of genes from supplementary tables. Genes are given as human symbols even where the study used another organism, and not in the table's order.

Column: CTM2-11-e325-s001.xlsx-CIT_chip_results-Unnamed_2
Caption: Supporting Information  Click here for additional data file
Genes (21): POLR3F HMGB2 PLSCR1 NFKB1 UBE2D3 PARP9 HAVCR2 ITGAM PSMB4 CEACAM1 CASP8 BCL10 ADORA2B TLR2 RIGI CREBBP IFI16 IRAK2 TAB2 LDLR TICAM1

Column: CTM2-11-e325-s006.xlsx-Yellow_hub_connection-Supplementary_Table_S2b
Caption: Supporting Information  Click here for additional data file
Genes (30): ITGAM FADD TICAM1 HAVCR2 NFKB1 PSMD14 RIGI CASP8 ADORA2B TLR2 TAB2 LDLR PARP9 UBE2D3 POLR3F IFI16 PAK2 PLSCR1 CREBBP NLRC4 IFNAR2 PRKCE RPS6KA3 PSME4 CEACAM1 JAK2 UBE2D2 PSMB4 IRAK2 HMGB2

Column: CTM2-11-e325-s004.xlsx-mRNA-Unnamed_1
Caption: Supporting Information  Click here for additional data file
Genes (801): FAM107B MCMBP OS9 RIC1 MRPS10 NDUFB6 TOR3A RFWD3 KLHDC2 VNN1 PRELID3B TGFB2 RFLNB PKM WDR74 XAF1 PJA2 DPY19L2 RNASEL CREB5 CTCF NTRK3 JKAMP UBE2E3 MAGOH HIPK1 ERC1 RHOB ZC3H11D DCTN5 PDCD5 NRG1 KREMEN1 UBN1 PAK2 BBS1 ZFYVE16 RNF166 AQR OPA3 CRLS1 TRIM58 TTF2 COX5A GSKIP RIGI MSL3 PF4V1 TFDP3 SLC25A30 CLTA CAMP RPN2 SERPINB10 MLLT1 RPGR ZNF160 NR2C1 TRIP4 TGDS HOOK3 NOL12 PHF20L1 KIAA0753 CCDC6 SPIN4 SH3BGRL2 FYCO1 CREBL2 NAA25 USP25 TICAM1 CLIP1 SH3PXD2A SGK3 MT1M MACF1 GSTO1 SLC30A7 SPIN1 SAP30L TMEM120B RRN3 HAVCR2 NAA20 PLAU ING2 SERPING1 C22orf31 SLFN12 PDIK1L TET3 RNF125 RNASE3 ATXN3L AKTIP TAS2R4 MPP1 CLIC5 KCNJ2 RNF7 ORMDL1 COMMD10 CEACAM7 GRAMD4 PKP4 ZNF571 PSME3IP1 NMRK1 ZNF3 CXCL5 CISH SF3B6 GUSB FUT4 NAMPT WDFY4 MAN1A1 PLEK NDUFAF5 MAP3K5 BNIP2 JAK2 WEE1 PFAS TBC1D2 CMPK2 MAP3K7CL NAA15 LRRD1 ZCCHC3 LOXL3 IKZF5 ZNF615 FAM114A2 KDM5A SLC39A11 IFI44 HTR7 RAB1A ATG2B HERC5 PGRMC1 NEK7 RAB13 CYB5R1 DCPH1 NDUFB5 MED30 CCDC66 BORCS7 PTER POLK NUP153 RPRD2 SERPINB8 TENT5C RFXAP ZBTB11 QPCT NUDT4 SNRPA1 HTATSF1 FBXW2 ENTPD1 SBNO2 STYX TAB2 TNS3 KIF20A CRISP2 PRKAR2B SMIM20 MTERF4 ZFP91 PTPN12 TMEM109 AFF4 TNFAIP6 RPA3 SLPI F2R SERPINB2 BCAT1 PTGER2 SLC30A5 DSTN SESN1 SPPL2A B4GALT4 TAL1 ZBTB34 ADSS2 RDH14 DTYMK PPM1A FBXO46 CAPZA2 SENP6 NAIP VPS41 YBX1 QTMAN CERS6 RCAN1 SPX NXPE3 LAP3 KCTD1 CTBS TMED10 IRAK2 HERC6 PNRC2 ARHGEF33 HBS1L MCM6 FBXO32 ZNF770 ARL4A GLCE PRSS36 DPY19L1 APOL6 BDP1 UBE2D2 OAT AP1S3 CDC14A AZIN1 NFKB1 ADD3 MCOLN3 GOLM2 TFDP1 CCNA1 NBN EEIG2 BTN2A1 GGACT ITGAM ANGEL2 WDFY3 IFT80 CKLF MCTP1 ITGB3 SNRPD3 KIF16B MSL1 PPA1 CMC2 ANXA7 POGLUT3 ALOX12 INSIG1 PSMD14 PSMB4 SMIM7 DEFA3 MIER3 TPMT FAM91A1 CTDSPL VEZT COX7A2L AMBRA1 SNRPG KBTBD4 ARHGAP11A RNF24 RAB5A ANXA3 STAG1 BKGD NUP58 ADORA2B G3BP2 STAM2 SH3YL1 AHCYL2 OASL VAPB CSTF2T SWT1 COPS4 VPS54 AP3M2 SH3KBP1 CCDC121 ARF3 GON7 C3orf38 SCML1 PRNP PAPSS2 RNLS SESTD1 TUT4 GASK1B IFNAR2 GOLGA2 NDUFC2 SNTB2 LDLR LRRC58 ITGB1BP1 MAPK1IP1L NELFA ZNF81 FGL2 ALDH2 TRANK1 PCNX4 PTCD3 UBE2D3 KCTD12 LAPTM4B ALCAM ZFX CRIM1 C1orf21 MAP3K20 BRI3 PPP1R15B OR2W3 CREB1 NUP205 CPEB3 AP1AR KBTBD2 PLAGL2 PRIM2 PLA2G7 NEK3 ZNF354A ZNF117 FFAR3 L2HGDH TLR2 DCP2 SELENBP1 SHPRH FRMD3 ADCY3 STX6 NIFK ZNF654 LRRC39 BCL10 MDP1 BLOC1S4 BTN3A2 RABGGTB ADI1 TIPE2 TFEC FNBP4 HLA-DRB4 TOR1B KCNJ1 C2orf69 PTGS1 CEACAM3 RABEPK RC3H2 RSAD2 CLEC6A ABCC4 CD69 ABHD12B NEK4 NCAPG2 NIBAN3 TSPAN17 ABRAXAS2 AFF1 MPC1 CORO2A SIGLEC1 CD80 PRDM1 VCF2 NT5C3A MRPS28 PADI4 BRWD1 DDX60 ARMCX5 SNX6 ZNF280C CYP4F3 FNBP1 COPS5 USP24 TSPYL5 NUP54 FLVCR2 SLC24A1 ERVMER34-1 SLC66A3 LAIR2 SEC24A SLC6A7 NPHP4 UBR1 DONSON TPD52 ELANE CHCHD3 CORO1C DIS3L2 ERCC4 LCN15 ADAM32 PDS5A ARMCX3 NLRC4 FAM135A RNASE2 SMIM3 CES1 UBLCP1 OSBPL3 ZNF451 SCRN3 PITPNA ZNF200 CBR4 DMAC2L GNL3 P4HA1 KCNE3 CA1 GGCT ZNF146 AK2 SLCO4C1 CMC1 ZBED4 MMP8 ATXN10 NT5C2 LRRC47 CUX1 CEP85L PBX1 UTP14C DOCK11 BCL2 MGST1 PNN KDM3B INSIG2 BRCC3 H1-0 CXCL3 CDADC1 FGFBP3 KLHL24 TREML4 CGGBP1 RSL24D1 FAM168B SRRD MKLN1 POLR3GL TNFSF4 SPATA21 LONRF3 HIGD1A LILRA6 IFIT1 IFIT3 CLIC4 CACUL1 TSN ERG SNN SAV1 RBM43 REV1 TMEM167A HIF1A BRK1 THAP1 MIA3 CNR1 SMURF1 TRIM14 HELZ2 ZNF730 SLC14A1 RRS1 OSBP2 HPGD NAA30 ATP5PB HERC1 MDH1 UBE2L3 BPGM LMNB1 TCN1 TNFSF12 ATG4B NDUFA9 TANK ABCD3 MCU NFKBID RMND5A PDZD11 GDE1 KCNK6 AP4S1 GINS4 ZBTB14 IMPACT PIP5K1B FAM89A GPKOW NUS1 DTWD1 MRPL3 CD58 RNF183 ACOT9 BAG2 FASTKD3 FAS IFT52 MRPL32 S1PR3 QSER1 HINT3 TM4SF19 MLC1 FAXDC2 GALNT3 TMEM106B GFPT1 SMOX GRIP2 TYW3 TSNAX ARHGAP18 HIRA DYRK1A RMDN2 ABHD6 HSBP1 AP4B1 DCUN1D1 CREBBP CMPK1 CEP120 AZU1 PHC2 SLMAP INTS6L SAP30BP STK17B CHST2 TLE5 UBAP2L PPCS IFI44L ERMN SPAG9 KCNQ1 NOTCH2 LCN2 PARP9 INTS6 EIF4EBP2 SLC2A12 PHF10 ARL5A MTBP TARDBP CSTA RAB6D KLRF1 PAN2 HORMAD1 FNDC3B PTGER3 DCAF15 SLC37A3 SRXN1 AP1S2 MIB1 ACSL4 HMGCS1 DENND6A CEACAM8 MANSC1 TLE4 GABARAPL1 JMY IFI16 PNPT1 NME9 IL6 ACSL6 RBM23 NXT2 ST6GAL2 CHN2 TAF9B F2RL1 CAVIN2 LPIN2 PLIN4 RAPGEFL1 TERF2 TOMM70 EGF EID2 CR2 MID1IP1 SECISBP2L SAMD9 CAND1 AKIRIN1 OAS1 SIPA1L2 ATG10 IGFBP7 UFM1 ABCB10 FECH ZDHHC2 CD300A KIF3A GPA33 MBLAC2 SDAD1 SCLY RTP4 MBTD1 AKAP19 ARL6IP1 PARPBP XXYLT1 C19orf12 ABHD17B AHR ZNF319 FGFR1OP2 CCL28 SLC23A2 TBCA CYP1B1 IL1R2 BCL7B BMP7 CEP152 UQCC1 PLCL1 HNRNPLL TJP3 CEP170 CYBC1 PTPRJ ZNF655 ZBED1 TGFBR1 ACAA1 CEBPZ NCBP2 UCK2 SNAPC5 TP53BP2 EXOC6B CIAPIN1 CTR9 FZD1 PDE4D PALM2AKAP2 WDR5B FAM3C H2AC13 AFTPH SP3 MIMS1 CRKL UTS2 GPRIN3 PCMTD2 PLSCR1 SOCS3 CCDC57 GBP1 COMMD8 ADH5 GOSR1 GTF3C6 HDAC8 HYCC2 ZDHHC6 MPP4 CXCL10 CEACAM1 ADGRG1 ZNF585A COPS9 DHX40 ZNF503 NR1D2 TBC1D23 SUCNR1 GPR132 MPZL3 HAL TDG DEFA4 CAPN2 IL18R1 EEPD1 TET2 TENT2 GTF2H3 LRRC57 SLC25A36 ZNF254 SMG8 MTRR ZBTB38 RFX7 TPM1 HNRNPH2 PDCL YTHDC2 BPI LRIF1 TFPI PDGFRB BUB1 NUP133 TTC7B PRKCE PLEKHM3 PPP4R1 TYW5 PPP2R5E CPEB4 RPS6KA3 ZNF441 SARDH SIK3 TMEM218 ARL15 PPID HLCS MERTK MGLL DELE1 C10orf88 CASP8 VIRMA SAMSN1 BEND2 TRAPPC6B CDC42EP4 TM7SF3 GK POLR3F BOD1 PLEKHA3 SNIP1 UBE3A CELF1 NDC80 PROS1 SELENOI TMEM220 MTMR3 PEX19 NFE2L2 FADD MYL5 EIF2S2 SMCHD1 PSME4 MIS18BP1 STARD3NL EAF1 PIGB WTAP MGAT2 GOLIM4 RNF6 ELMO2 UQCRFS1 AREG ALAS2 GSN RARB HMGB2
